Paper: PMC3098780
Gene lists read by software from the paper's tables and supplementary files (Rummagene). Names were converted to human gene symbols, whatever the organism studied; row order is not kept.

Column: 1756-6606-4-18-S3.XLS-Human_LA-Unnamed_1
Caption: and expression of numerous X-linked genes showed a female bias (Figure 1). In humans, 1**3**  Additional file 3Table S3. Sex-biased genes in human LA. Sex-biased genes detected by the microarray analysis in the postmortem lateral amygdala samples from healthy human subjects  Click here for file
Genes (156): ABCA8, ABCF1, ABHD12, ACKR1, ADGRB1, ADNP, AHNAK2, AKAP6, ANKRD20A1, APOD, ARL14EP, ARPP19, ARRB1, ASMTL, ATP6V0D1, BBS4, BCL11A, BEST1, BNIP3, BRF2, C12orf43, CA2, CBFB, CBLN4, CCDC117, CCDC28A, CD9, CD99, CDH19, CLXN, CNBP, CNIH1, CSMD3, DAD1, DDX21, DENR, DIRAS2, DNAAF10, EEIG2, EFHD2, EIF1AY, ENPP2, FAAP20, FAM162B, FAM184A, FEZ1, FOXO1, FRZB, GLMN, GPM6B, GTF3C6, GTPBP6, GUCY1B1, GYG2, HIBADH, HSPA8, INKA2, INPP5E, KCNAB1, KCNMA1, KDM5D, KIF2A, KLK7, LAMP2, LAP3, LGMN, LIPA, LITAF, LRP1B, LRRC23, LYPD1, LYRM9, MBLAC2, MED27, MED29, MICU3, MMGT1, MRPL11, MRPL33, MRPL46, MYCN, NBPF10, NLGN3, NLGN4Y, NOTCH3, NTNG1, OBI1, OMG, PAOX, PDE4B, PDS5A, PEG3, PELO, PGAP4, PHKB, PIGT, PPM1M, PSMD12, QDPR, RAB5C, RGCC, RGMA, RNASE1, RPL17, RPS12, RPS20, RPS4X, RPS4Y1, RPS4Y2, RTL6, S100A10, S100A13, SAGE1, SAMM50, SEC11C, SEC23B, SFT2D1, SGCE, SHISA4, SLAIN1, SLC25A3, SLC31A2, SLCO3A1, SLIRP, SLMAP, SMARCD3, SMARCE1, SRP68, STK4, SYPL1, TCF4, TIAM2, TIPE1, TIPRL, TMEM51, TMSB4Y, TOR3A, TOX2, TRIB2, TSC22D2, TSPYL2, UBE2G1, UBR4, UBXN2A, UTY, WFDC1, XBP1, ZFP14, ZFX, ZMAT2, ZNF248, ZNF385B, ZNF385D, ZNF721, ZNF75D, ZRSR2

Column: 1756-6606-4-18-S2.XLS-Human_BA-Unnamed_1
Caption: (Figure 1). In humans, 1335 sex-biased autosomal genes were identified in BA (Additional File **2**)  Additional file 2Table S2. Sex-biased genes in human BA. Sex-biased genes detected by the microarray analysis in the postmortem basal amygdala samples from healthy human subjects  Click here for file
Genes (1116): ABCA3, ABCB7, ABCC8, ABCE1, ABHD8, ABL1, ABLIM3, ACAD8, ACER3, ACSS1, ACSS2, ACTG1, ACTR10, ACVR1B, ADA2, ADAM11, ADAP1, ADAR, ADCY1, ADD1, ADIRF, ADISSP, ADNP, ADORA1, AFAP1L2, AGAP3, AGPAT4, AGTPBP1, AHCY, AHNAK2, AIDA, AIF1L, AIFM3, AJAP1, AKAP11, AKAP12, AKIRIN2, AKR1B1, AKT1, AKTIP, ALDH18A1, ALDH4A1, ALDOA, ALKBH6, ALPL, ANAPC4, ANAPC5, ANGPT1, ANKMY2, ANKRD29, ANKRD6, ANKS1B, ANLN, AP1M1, AP1S1, AP2S1, APEX1, APOD, ARHGAP33, ARHGEF7, ARID4B, ARK2C, ARL4D, ARL5A, ARPP19, ARPP21, ARRB1, ASAP1, ASCC2, ASMTL, ASPSCR1, ASTN2, ATG10, ATG5, ATMIN, ATP1A2, ATP2A2, ATP2B1, ATP5F1A, ATP5F1B, ATP5PB, ATP5PF, ATP6V0C, ATP6V0D1, ATP6V0E2, ATXN2, ATXN3, AUH, AURKAIP1, AXL, B2M, B3GAT1, BAG4, BAIAP3, BBS2, BCAN, BCAS4, BCL11A, BEX3, BGN, BLZF1, BMPR2, BMS1, BNIP3, BNIP3L, BOLA3, BORCS7, BRD3, BRD3OS, BRD8, BRMS1L, BST2, BTBD1, BTBD10, BTBD2, BTBD3, BTF3, BTF3L4, BTN2A1, C12orf76, C19orf12, C19orf53, C1QBP, C1orf115, C1orf21, C2CD5, CA2, CA4, CAB39, CAB39L, CACHD1, CACNA1I, CACNB3, CALM1, CALML4, CALY, CAMK2B, CAND2, CAP1, CAPN5, CARM1, CARS1, CAVIN1, CAVIN3, CBR3, CBX4, CBX6, CCDC106, CCDC136, CCDC28A, CCDC28B, CCDC34, CCDC92, CCM2, CCND1, CCND2, CCNDBP1, CCS, CCSER2, CCT6A, CD9, CD99, CD99L2, CDC14B, CDC42, CDK11A, CDK19, CDKL2, CDV3, CELF2, CELSR3, CEP20, CEP295, CFAP20, CFAP36, CFAP68, CGRRF1, CHD5, CHD6, CHN2, CHRD, CHST1, CIAO1, CIPC, CKAP4, CKMT2, CKS1B, CLCN6, CLEC3B, CLIC4, CLK3, CLTA, CLYBL, CMIP, CMPK1, CNBP, CNDP1, CNIH1, CNNM1, CNOT9, CNPY2, COBLL1, COMMD5, COMMD8, COPS4, COPZ1, COX17, COX7B, COX7C, COX8A, CPEB3, CPSF1, CPVL, CREB1, CREB3, CREG1, CRIP1, CRY1, CRYBB2, CRYM, CRYZL1, CS, CSF2RA, CSMD2, CSNK1E, CSNK1G2, CTBP1, CTCFL, CTSB, CTSD, CTSF, CUEDC2, CUTA, CUX2, CXXC1, CXXC5, CYB5A, CYP2J2, DAD1, DAP3, DBT, DCAF5, DCAF6, DCAKD, DCDC1, DCLRE1C, DCTPP1, DCUN1D3, DCUN1D5, DDRGK1, DDX21, DDX5, DENND1B, DENR, DFFA, DGCR6, DGUOK, DHX29, DHX36, DICER1, DIMT1, DNAAF5, DNAJA1, DNAJC28, DNER, DNLZ, DOCK3, DOP1B, DPM1, DPP7, DSEL, DSTN, DTNBP1, DUSP3, DUSP6, DYNC1I2, DYNC1LI2, DYRK2, EAPP, EBNA1BP2, ECT2, EDC4, EEF1A1, EEF1B2, EFHD2, EHD1, EID2, EIF1AY, EIF1B, EIF2AK2, EIF2B1, EIF2B2, EIF3B, EIF3F, EIF3J, EIF3K, EIF4A1, EIF4A3, EIF4E3, EIF4G3, EIF4H, EIF5A2, EIF5B, ELAVL3, ELOA, ELOVL5, EMX1, ENDOD1, ENKD1, ENPP2, ENPP4, EPCAM, EPDR1, EPHA5, ERGIC3, ERRFI1, ETFA, ETS1, EVI5L, EVL, EWSR1, EXTL2, EZH1, FAAP20, FABP7, FAM110B, FAM13A, FAM174A, FAM177A1, FAM32A, FAM50A, FAM50B, FAM53C, FAR1, FARP1, FASTK, FBXL3, FBXL5, FBXW11, FBXW4, FBXW5, FBXW7, FDFT1, FEZ1, FEZ2, FIBP, FIZ1, FKBP1A, FKBP3, FOXC1, FOXJ2, FOXO4, FOXRED2, FRAS1, FRS3, FRYL, FSD1, FUBP3, FUT9, GABPB2, GADD45A, GADD45G, GAK, GAL3ST3, GAMT, GAREM2, GAS6, GATAD2B, GDE1, GFOD2, GGCT, GJB6, GLB1, GLIPR2, GLRX, GLRX3, GMFB, GNA13, GNB5, GOLGA8B, GOLM2, GPAA1, GPATCH4, GPBP1, GPM6B, GPR37L1, GPR83, GPR88, GPS1, GPSM1, GPX3, GRIN2C, GRINA, GRIPAP1, GRM2, GRN, GSE1, GSTM3, GTF2A2, GTF3C3, GTF3C6, GUCY1B1, GYG1, HACD4, HAT1, HCFC1R1, HELZ, HES4, HGS, HID1, HIGD1A, HINT1, HIRIP3, HMBS, HMG20A, HMGCR, HMGN2, HNRNPA0, HNRNPD, HNRNPM, HNRNPR, HOPX, HRK, HS6ST2, HSD17B12, HSP90AA1, HSPA2, HSPA8, HSPE1, HTR2A, HYAL1, ID1, IDI1, IFI27, IFI6, IFITM1, IFT27, IFT38, IGBP1, IGFBP5, IGFBP6, IL18, IMMT, IMP4, IMPDH1, INF2, ING2, INIP, INKA2, INPP5A, INPPL1, INTS1, INTS6, IQCC, IRS2, ISCA1, ITGAV, ITPRIPL2, JAG2, JMJD8, JPT1, JTB, KAT2A, KAT8, KATNAL2, KCNF1, KCNH3, KCNIP3, KCNIP4, KCNJ2, KCNN3, KCNS1, KCNT2, KCTD6, KDM5D, KHSRP, KIAA1191, KIAA1217, KIAA1549L, KIDINS220, KIF1B, KIF22, KIF2A, KIF3B, KIF3C, KIF5A, KIF5C, KIFBP, KLF2, KLF6, KLF9, KLHL22, KNDC1, KRCC1, KRTCAP2, KTI12, LAMP2, LAMP5, LAMTOR2, LAMTOR5, LANCL1, LAP3, LAPTM4B, LARP1, LAYN, LCLAT1, LDHA, LDHB, LDOC1, LEMD3, LGMN, LHX2, LHX6, LIFR, LILRB1, LILRB3, LIMCH1, LINGO2, LIPA, LITAF, LLPH, LMO4, LNPK, LONP2, LRCH4, LRP1, LRP3, LRPAP1, LRRC42, LRRCC1, LRSAM1, LSAMP, LSM11, LSM3, LTBP3, LYSET, LYSMD4, LZTR1, MAGEH1, MALSU1, MAN1B1, MANBAL, MAP2K4, MAP3K1, MAPK10, MAPRE1, MARK1, MATK, MCCC1, MCFD2, MCM7, MCM8, MCRS1, MCTP1, MED22, MED29, MED7, METAP1, METTL5, MFF, MISO1, MLLT10, MLLT6, MMADHC, MMD, MMGT1, MN1, MOAP1, MOG, MPC1, MPC2, MPP1, MRPL13, MRPL28, MRPL33, MRPL45, MRPL46, MRPL51, MRPS18C, MRPS26, MRPS28, MRPS33, MRPS35, MRPS7, MSL3, MSRB2, MSTO1, MT1M, MTA2, MTCH2, MTERF3, MUTYH, MX1, MYCN, MYG1, MYOM1, MYOM2, NAA10, NAAA, NACA, NBEA, NBPF10, NBPF20, NBPF8, NCALD, NCAM1, NCAM2, NCLN, NCOA1, NCSTN, NDE1, NDST3, NDUFA12, NDUFAB1, NDUFB2, NDUFB3, NDUFB6, NDUFC1, NDUFS4, NDUFS7, NEDD4L, NEFM, NFE2L2, NFU1, NGDN, NHP2, NIPA1, NISCH, NKAIN2, NLGN3, NLGN4X, NLGN4Y, NMD3, NME2, NMNAT2, NMRAL1, NNT, NOTCH1, NOTCH3, NPC1, NPRL3, NR2F1, NRXN3, NSA2, NSG2, NSL1, NSMF, NTAQ1, NTHL1, NUAK1, NUCKS1, NUCLEOLIN, NUDT3, NUMBL, NXPH2, OAS2, OCIAD1, ORC6, OSER1, P2RY11, PABPN1, PACSIN1, PAFAH1B1, PAK1, PALM, PALM2AKAP2, PANK2, PAQR4, PCCA, PCDH18, PCDHA1, PCLAF, PCSK1, PCSK7, PDCD2, PDCD4, PDCD5, PDE4B, PDE4C, PDE7B, PDE9A, PDHX, PDXK, PEG3, PELO, PEPD, PER2, PEX11B, PEX11G, PEX16, PEX5L, PFKFB3, PFN1, PGAM4, PGM1, PHACTR2, PHF5A, PIAS2, PIAS4, PID1, PIGH, PIGQ, PIGU, PIGY, PIK3R2, PIP4K2B, PIR, PISD, PITRM1, PJA1, PKP4, PLEKHA6, PLPP1, PLPP3, PLPPR5, PLSCR3, PNMA1, POGLUT1, POLR2A, POM121C, PON2, PPA1, PPA2, PPCS, PPEF1, PPFIA1, PPIL1, PPL, PPM1F, PPM1G, PPME1, PPOX, PPP1R9A, PPP2R2C, PPP2R3C, PRDM4, PRDX3, PRDX5, PRKCZ, PRMT2, PRMT5, PRNP, PRPF19, PRPF31, PRPSAP2, PRR14, PRRT1, PRTFDC1, PRXL2A, PRXL2B, PSMA3, PSMB5, PSMC3, PSMD1, PSMD14, PSMD2, PSMD6, PSMD7, PTGES2, PTGES3, PTGR3, PTP4A2, PTPA, PTPDC1, PTPN11, PTPRA, PTPRO, PTPRZ1, PWP1, PWWP3B, PYCR2, R3HDM1, RAB11FIP2, RAB3GAP1, RAB3IL1, RAB40C, RAB5A, RAB5IF, RAD21, RAN, RAP1GDS1, RAPGEF4, RASD1, RASGEF1C, RASL10B, RAX2, RBBP7, RCOR2, RDX, REPIN1, REPS2, RER1, REXO1, RFX7, RGCC, RGMA, RGN, RHOB, RHOQ, RIMS2, RIMS3, RIPOR1, RMDN3, RNASEK, RNF13, RNF150, RNF220, RNH1, ROCK2, RORB, RPA3, RPL17, RPL22, RPL26, RPL31, RPL34, RPL36AL, RPL37, RPL38, RPL41, RPL7, RPL7A, RPL7L1, RPLP0, RPS21, RPS26, RPS27A, RPS3A, RPS4Y1, RPS4Y2, RPS6KB2, RSPRY1, RTL6, RTN1, RTRAF, RTTN, RUNDC3B, RYR2, SBK1, SCAMP3, SCAP, SCMH1, SCN2A, SCO1, SCOC, SCYL1, SCYL2, SDCBP, SDHA, SDHAF2, SEC11C, SEC23B, SEC31A, SEC61G, SEMA4F, SEMA6B, SERP1, SESTD1, SET, SETBP1, SF3A3, SFT2D1, SFXN4, SFXN5, SGCB, SGK1, SGSM2, SH3BP4, SHCBP1, SHFL, SHISAL1, SIGIRR, SIVA1, SLC12A2, SLC1A1, SLC20A2, SLC25A19, SLC25A22, SLC25A26, SLC25A3, SLC25A39, SLC25A4, SLC25A5, SLC2A8, SLC30A9, SLC35B1, SLC35E1, SLC35F3, SLC36A4, SLC38A8, SLC39A12, SLC39A3, SLC41A3, SLC43A2, SLC44A1, SLC45A1, SLC45A4, SLC50A1, SLC5A10, SLC68A1, SLC7A8, SLC9A1, SLF2, SLIRP, SMARCD3, SMIM11, SMIM14, SMYD3, SNCAIP, SNRNP25, SNRNP27, SNX11, SNX16, SNX30, SNX6, SON, SORCS1, SOX15, SOX18, SOX8, SP2, SP3, SPARCL1, SPATA20, SPCS1, SPCS2, SPG7, SPNS1, SPRED2, SPSB3, SPTLC1, SRP54, SRP68, SRRM4, SRSF2, SRSF3, SRSF9, SS18L1, SSBP1, SSPN, ST3GAL3, STARD3NL, STARD7, STAU1, STK4, STOX2, STRIP2, STXBP6, SUCLA2, SURF4, SV2A, SYAP1, SYF2, SYN2, SYNJ2BP, SYT17, TAC1, TACC2, TADA1, TAF6L, TAF7, TAGLN2, TAOK1, TARS1, TATDN1, TATDN3, TBC1D32, TCEA2, TCEAL6, TCEAL7, TCERG1L, TCF20, TCF4, TCTN1, TDRD9, TENT4B, TGFBR3, THRA, THYN1, TIAL1, TIMM21, TIMM23, TIPRL, TMBIM4, TMED2, TMEM126A, TMEM141, TMEM145, TMEM14C, TMEM169, TMEM250, TMEM59L, TMEM74, TMLHE, TMSB4Y, TNFSF14, TNK2, TNPO1, TNRC6B, TOLLIP, TOM1, TOMM20, TOMM40, TOMM7, TOP3A, TOPBP1, TOR2A, TOX, TP53I13, TPI1, TPT1, TRAP1, TRAPPC1, TRAPPC3, TRAPPC6A, TRIB2, TRIM23, TRIM36, TRIM41, TRIP12, TRIP13, TRIR, TRPC1, TRPT1, TRRAP, TSC22D1, TSC22D2, TSC22D3, TSPAN4, TSPYL2, TTC19, TUBA3D, TXNRD2, TYW3, UBA52, UBE2E3, UBE2L3, UBE2V2, UBE3A, UBQLN1, UBQLN4, UCHL3, UCK1, UFM1, UFSP2, UGCG, UGGT1, UGP2, UNC13C, UNKL, UQCR10, UQCRC2, UQCRFS1, UQCRH, URB2, UROS, USP16, USP24, UTY, VAPB, VARS2, VAV2, VBP1, VEZT, VIM, VPS13C, VPS26C, VPS41, VWA8, VWF, WASF3, WASHC1, WASHC5, WBP1, WDFY1, WDR1, WDR13, WDR74, WTIP, XBP1, YBX1, YJEFN3, YWHAE, ZBED8L, ZC2HC1A, ZCCHC12, ZDHHC22, ZDHHC5, ZDHHC8, ZFAND2A, ZFP14, ZMAT2, ZMYND11, ZNF160, ZNF189, ZNF322, ZNF358, ZNF385D, ZNF430, ZNF486, ZNF512, ZNF512B, ZNF529, ZNF593, ZNF626, ZNF653, ZNF721, ZNF777, ZNF787, ZNF830, ZNHIT3, ZRSR2, ZSCAN18, ZSWIM6, ZYG11B, ZZZ3
